Paper: PMC7388379
Gene lists read by software from the paper's tables and supplementary files (Rummagene). Names were converted to human gene symbols, whatever the organism studied; row order is not kept.

Column: main.nxml--Target_genes
Caption: lymphocytes are the main cell types affected by miRNAs dysregulation in AS. Refer to **Table 1**  AS-related miRNAs: List of miRNAs with demonstrated implications in ASDKK1, GSK3bPDCD4BMP2, Osteocalcin, Runx2ANTXR2TLR4IGF1RMAP3K7
Genes (5): ANTXR2, IGF1R, MAP3K7, PDCD4, TLR4
